Paper: PMC10584948 (part 1 of 2)
Source: Rummagene, which extracts columns of genes from supplementary tables. Genes are given as human symbols even where the study used another organism, and not in the table's order.

Column: 42003_2023_5398_MOESM4_ESM.xlsx-nup93DE_filterKDs-Supplementary_Data_1_Differentially_expressed_genes_with_NUP93_knockdown; 42003_2023_5398_MOESM6_ESM.xlsx-Fig6A-Row_names
Caption: knockdown impairs progenitor maintenance, we performed transcriptome profiling using RNA-seq. In total, we identified 2**1**  Supplementary Data 1
Genes (1967): A2ML1, AAK1, AARS1, AASS, ABAT, ABCA1, ABCA12, ABCA3, ABCC3, ABCD1, ABCG1, ABHD15, ABHD3, ABL2, ABLIM2, ABRAXAS1, ABTB2, ACAD11, ACAT2, ACE, ACER2, ACKR2, ACLY, ACP2, ACP5, ACSS2, ACTBL2, ACTRT3, ACVR1C, ACVR2B, ACY1, ADAM19, ADAM32, ADAM8, ADAMTS14, ADAMTS15, ADAMTS4, ADAMTS6, ADAMTS7, ADAMTS9, ADAMTSL1, ADARB1, ADAT2, ADGRF1, ADGRF4, ADGRL2, ADISSP, ADM, ADM5, ADPRH, ADRA1B, AFAP1L2, AFP, AHDC1, AIG1, AK5, AK7, AKAP13, AKAP7, AKR1B10, AKR1C1, AKR1C2, AKR1C3, ALDH1A3, ALDH1L2, ALDH3A2, ALDH4A1, ALDH5A1, ALDOC, ALKBH2, ALOX12B, ALPK3, ALPP, AMDHD1, AMDHD2, AMIGO1, AMIGO2, AMOT, AMOTL2, AMZ1, ANAPC2, ANGPTL4, ANK1, ANKK1, ANKRD1, ANKRD2, ANKRD22, ANKRD36B, ANKRD46, ANKRD52, ANKRD53, ANLN, ANO1, ANOS1, ANTXR2, ANXA9, AOPEP, AP5Z1, APBA3, APBB1, APLN, APOBEC3B, APOC1, APOE, APOL2, AQP11, AREG, ARFGEF3, ARG2, ARHGAP11A, ARHGAP19, ARHGAP25, ARHGAP28, ARHGAP30, ARHGAP31, ARHGAP42, ARHGEF10L, ARHGEF19, ARHGEF37, ARHGEF39, ARHGEF40, ARID3A, ARK2C, ARL6IP5, ARMCX4, ARMH4, ARRB1, ARRDC2, ARRDC4, ARSJ, ARTN, ASB9, ASGR1, ASNS, ASPM, ASPRV1, ASRGL1, ATAD5, ATF3, ATF5, ATG9B, ATL1, ATOSA, ATP12A, ATP5MC1, ATP6AP1, ATP6V0A1, ATP6V0A4, ATP6V0E1, ATXN1, AURKA, AURKB, AVIL, AZGP1, B3GALT4, B3GNT7, B3GNT8, B9D1, BARD1, BARX2, BBC3, BBS2, BCAM, BCAT1, BCL2, BCL2L11, BCL6, BDH1, BDNF, BEAN1, BHLHE41, BICDL1, BICDL2, BIRC5, BIVM, BLM, BMF, BMI1, BMP1, BMP6, BNIP3L, BNIPL, BOLA1, BORCS7, BPIFC, BRCA1, BSPRY, BST1, BTG2, BTN2A1, BTN2A2, BUB1, BUB1B, BZW2, C11orf52, C14orf93, C15orf61, C15orf62, C16orf95, C18orf54, C1QTNF1, C1QTNF2, C1orf74, C3, C3orf52, C3orf62, C4B, C4B_2, C4orf46, C5, C5AR1, C5orf34, C8orf44-SGK3, C8orf58, C8orf88, CA10, CACFD1, CALB1, CALCOCO1, CALHM5, CALML4, CAMK1D, CAMK2B, CAMKK1, CAPN6, CAPNS2, CASP7, CASTOR1, CASTOR2, CASZ1, CATSPERG, CATSPERT, CAVIN2, CBLN1, CBR1, CBR4, CBX2, CCDC122, CCDC142, CCDC150, CCDC152, CCDC180, CCDC28B, CCDC3, CCDC74A, CCDC74B, CCDC80, CCDC85B, CCDC97, CCIN, CCL20, CCN1, CCNA2, CCNB1, CCNB2, CCND1, CCNI, CCNJL, CD101, CD14, CD164L2, CD24, CD320, CD6, CD70, CD74, CD86, CDC14A, CDC20, CDC25C, CDC42BPG, CDC42EP2, CDC45, CDC7, CDCA7, CDCA7L, CDCA8, CDH1, CDH2, CDH24, CDH4, CDH5, CDHR1, CDIPT, CDK1, CDK4, CDKL1, CDKN1A, CDKN1B, CDKN2B, CDKN3, CDSN, CEACAM1, CEACAM19, CEACAM6, CEMIP2, CENPA, CENPE, CENPF, CENPH, CENPI, CENPK, CENPP, CENPT, CENPW, CEP128, CEP15, CEP152, CEP55, CEP83, CERCAM, CES1, CES4A, CFAP119, CFAP184, CFAP20DC, CFAP57, CFAP58, CFAP97, CFH, CFL2, CFLAR, CGN, CHADL, CHCHD4, CHCHD6, CHD7, CHEK1, CHEK2, CHIC1, CHN1, CHP2, CHTF18, CIMAP3, CIP2A, CIT, CITED2, CKB, CKS1B, CKS2, CLCF1, CLCN4, CLCN5, CLDN1, CLDN15, CLDN16, CLDN23, CLDN4, CLDN7, CLDN9, CLEC18B, CLEC2D, CLIC3, CLIP1, CLMN, CLMP, CLTB, CLTRN, CLYBL, CMC4, CMKLR2, CMPK2, CMSS1, CMTM3, CMTM8, CMYA5, CNFN, CNGA1, CNN1, CNOT12, CNTF, CNTN1, CNTRL, COBL, COL12A1, COL18A1, COL1A1, COL1A2, COL4A1, COL5A1, COL8A1, COL8A2, COMMD9, COQ2, CORO6, COX7A1, COXFA4L2, COXFA4L3, CPAP, CPE, CPEB2, CPEB3, CPNE4, CPS1, CRACDL, CRB3, CRCT1, CREB3L1, CREBRF, CRIP2, CROT, CRYAB, CRYBG2, CRYL1, CRYM, CSF1, CSF2, CSGALNACT1, CSKMT, CSRNP1, CST6, CTAGE4, CTF1, CTNNAL1, CTNS, CTSA, CTSB, CTSD, CTSF, CTSK, CTSV, CTU2, CUEDC1, CXADR, CXCL16, CXCL3, CXCR2, CXXC5, CXorf49, CYB5R1, CYFIP2, CYGB, CYP1A1, CYP1B1, CYP24A1, CYP27A1, CYP27B1, CYP4B1, CYP4F11, CYP7B1, CYSRT1, CYTH1, CYYR1, DACT1, DAGLA, DAPK1, DAPK3, DAPP1, DARS2, DBF4, DBF4B, DBNDD1, DCDC2, DCP2, DCUN1D3, DDAH1, DDAH2, DDI2, DDIAS, DDIT4L, DDX11, DEFB103A, DENND1B, DENND2C, DENND5B, DEPDC1, DEPDC1B, DEPP1, DERL3, DGCR6, DGLUCY, DHRS3, DHTKD1, DIAPH3, DIMT1, DIRAS1, DISC1, DISP2, DIXDC1, DLG4, DLGAP5, DLL1, DLX5, DLX6, DNAJA1, DNAJB2, DNAJB5, DNAJC6, DNASE1L2, DOCK11, DOCK3, DOCK8, DOK3, DOK7, DOP1B, DPH5, DPH6, DPM3, DPP4, DPYD, DPYSL3, DPYSL4, DSC2, DSCAM, DSCC1, DSG1, DSG3, DST, DTNA, DTWD2, DTX3L, DTX4, DTYMK, DUS4L, DUSP1, DUSP10, DUSP14, DUSP8, DUSP9, DUT, DYNC2H1, DYRK1B, DYSF, ECHDC3, EDA2R, EDF1, EDN1, EDNRA, EEF1A2, EFNA1, EFNB3, EFR3B, EFS, EGR1, EIF4A2, EIF4EBP2, ELAPOR1, ELF3, ELF5, ELFN2, ELMOD1, ELOVL6, EME1, EML2, EMP1, EMP3, ENC1, ENDOU, ENKUR, ENPP4, ENPP5, ENTPD3, ENTPD7, EOMES, EPB41L3, EPB41L4A, EPB41L4B, EPHA4, EPHB2, EPHB3, EPHB6, EPHX3, EPHX4, EPPK1, EPS8L1, EPS8L2, ERBB3, ERCC1, ERCC6L, EREG, ERICH5, ERP27, ESM1, ETV7, EVA1C, EXOSC8, F8, F8A1, FABP3, FABP7, FADS1, FADS2, FADS3, FAM13B, FAM161A, FAM174B, FAM181B, FAM184A, FAM20C, FAM222B, FAM234B, FAM241A, FAM43A, FAM50A, FANCA, FANCB, FANCD2, FANCI, FAR2, FARSB, FAS, FASN, FAT4, FAXDC2, FBF1, FBL, FBN1, FBP1, FBXL16, FBXO10, FBXO2, FBXO32, FBXW10B, FBXW7, FCHSD1, FDFT1, FDPS, FEM1C, FERMT2, FEZ1, FGD2, FGD3, FGF1, FGF11, FGF17, FGFR3, FGFR4, FHIP1A, FHL1, FICD, FILIP1L, FIRRM, FKBP10, FLCN, FLG, FLG2, FLNC, FLVCR1, FLVCR2, FMN1, FN3K, FNBP1L, FNDC3B, FNDC4, FNIP2, FOLR1, FOS, FOSL2, FOXA1, FOXA2, FOXD1, FOXD4, FOXL2, FOXM1, FOXO4, FPGS, FRK, FRMPD3, FSTL1, FTH1, FXYD5, G2E3, G6PD, GAB2, GABARAP, GABARAPL1, GABBR1, GABRP, GAD1, GADD45A, GADD45B, GADD45G, GALK2, GAN, GAREM1, GART, GAS1, GAS2L3, GAS7, GASK1B, GATA3, GATA6, GBA1, GBP2, GBP3, GCC2, GCH1, GCHFR, GCLC, GCLM, GCNT2, GCNT3, GCNT4, GDA, GDF15, GDF5, GDNF, GDPD1, GDPD3, GDPD5, GEN1, GFAP, GFOD1, GGT6, GINS2, GIPC1, GJB4, GJC2, GK, GLB1L3, GLDC, GLIPR2, GLIS3, GLMP, GLUD1, GM2A, GMPR, GNG11, GNPTG, GPAT4, GPATCH3, GPC2, GPER1, GPNMB, GPR143, GPR37, GPR63, GPRASP1, GPRASP2, GPRASP3, GPRC5A, GPRC5B, GPSM2, GPX2, GPX7, GRB14, GREB1L, GRHL1, GRHL3, GRIN3B, GRIP1, GRK6, GSAP, GSR, GSTA4, GSTO2, GTF2H3, GUCY1A1, GUCY1B1, GXYLT1, H1-2, H2AC6, H2AC8, H2AX, H2AZ1, H2BC11, H2BC12, H2BC21, H2BC5, H3C4, H3C6, H4C8, HAAO, HADH, HAGHL, HAP1, HAPLN3, HASPIN, HAUS4, HAUS7, HAUS8, HBB, HBP1, HCAR2, HCAR3, HDX, HECTD3, HEG1, HES2, HES4, HES5, HHIPL1, HIBADH, HIC2, HID1, HJURP, HK2, HKDC1, HLA-B, HLA-C, HLA-DRB1, HLA-F, HLA-G, HMBS, HMGA1, HMGB1, HMGCS1, HMMR, HMSD, HNRNPA1, HNRNPU, HOMER1, HOXA4, HOXC4, HPDL, HPGD, HPRT1, HS3ST3B1, HSD17B14, HSD17B7, HSD3B7, HSP90B1, HSPA5, HSPA6, HSPB1, HSPB7, HSPB8, HSPE1, HTR1D, HTRA1, HUNK, HYCC2, ICAM2, ID2, IDH2, IDS, IDUA, IFI30, IFIH1, IFIT1, IFIT2, IFIT3, IFITM10, IFNE, IFT80, IGF2, IGFBP3, IGFBP4, IKBKE, IL11, IL12RB2, IL15, IL15RA, IL1A, IL32, IL33, IL33R, IL34, IL36RN, IL4I1, IL6, IL6R, ILDR1, IMPA2, IMPDH2, INAVA, INCA1, INHBB, INO80C, INPP5K, INPPL1, INSIG1, INSYN2B, INTS13, IQGAP3, IQSEC3, IRAG1, IRF1, IRF2BPL, IRF6, IRGQ, ITGA5, ITGB3, ITGB3BP, ITGB8, ITPK1, ITSN2, IVL, JUN, KALRN, KANK3, KANK4, KAT2B, KBTBD8, KCNC3, KCNJ5, KCNN4, KCNS1, KDM3A, KDM4B, KICS2, KIF11, KIF14, KIF15, KIF18A, KIF1C, KIF20A, KIF20B, KIF22, KIF23, KIF2C, KIFC1, KIT, KLF4, KLF6, KLHDC8B, KLHL28, KLHL34, KLK10, KLK11, KLK12, KLK14, KLK5, KLK6, KLK7, KMT5C, KNL1, KNTC1, KREMEN1, KRT13, KRT16, KRT17, KRT19, KRT2, KRT23, KRT34, KRT80, KRT81, KRT86, KRT9, KRTAP2-3, KRTCAP3, KRTDAP, KSR1, KYAT1, L3HYPDH, LAMA2, LARGE2, LARP1B, LATS2, LAYN, LBH, LBHD1, LBX2, LCE1A, LCE1B, LCE2A, LCE2B, LCE2C, LCE2D, LCE3D, LCE3E, LCE6A, LCK, LCN2, LDHB, LEMD1, LEPROT, LFNG, LGALS3, LGALS9C, LGI3, LHX6, LIF, LIG1, LIG3, LIMK2, LIN28B, LIPE, LIPH, LLGL2, LMBR1L, LMCD1, LMNB1, LMNB2, LMO7, LNX1, LOX, LOXL4, LPAR3, LPAR6, LPIN1, LRATD1, LRP1, LRP8, LRRC24, LRRC34, LRRC4, LRRC8C, LRRCC1, LSM5, LSM6, LSMEM1, LTA, LTB4R, LTBP4, LURAP1L, LYAR, LYLDT1, LYNX1, LYPD1, LYPD3, LYPD5, LYPD6, LYPLA2, LZTS3, MAB21L3, MAB21L4, MAD2L1, MAF, MAFB, MAL2, MAML3, MANEA, MANF, MANSC1, MAP1LC3A, MAP3K8, MAP3K9, MAP6D1, MAP7D2, MAPK8IP2, MAPRE2, MARCKSL1, MARCO, MARVELD2, MATCAP2, MATN3, MBLAC2, MBNL3, MCM3, MCM5, MCM6, MCM8, MCOLN1, MDGA1, MDM2, ME1, MED30, MEIS3, MELK, METAP1D, METRNL, METTL27, MFAP3L, MFSD11, MGARP, MGAT4A, MGAT5B, MGST1, MICAL1, MICAL2, MIEF2, MIER3, MINDY1, MINDY2, MIPEP, MIS18A, MIS18BP1, MKI67, MLXIPL, MMAB, MMP2, MMP23B, MMP24, MMRN2, MND1, MOCOS, MPHOSPH9, MPP3, MPZL3, MRC2, MRPL23, MRPS10, MSH5, MSI2, MSX2, MTA1, MTBP, MTF1, MTFR2, MTHFD1, MTMR9, MUC1, MUC15, MUC16, MUC19, MUC20, MUTYH, MVB12B, MVD, MVP, MX1, MXD4, MYCN, MYEOV, MYH14, MYL2, MYL5, MYLIP, MYO3B, MYO5B, MYO7B, MYOM3, MYOZ3, MYPN, MYRFL, NAA60, NAALADL2, NABP1, NACAD, NACC2, NAGK, NAGPA, NAGS, NALCN, NANOS1, NAP1L5, NASP, NATD1, NAV3, NBEA, NCALD, NCAPD2, NCAPD3, NCAPG2, NCAPH, NCCRP1, NCEH1, NCR3LG1, NDC1, NDC80, NDRG2, NDRG4, NEB, NEBL, NECAP2, NECTIN2, NECTIN4, NEDD4, NEDD9, NEIL3, NEK2, NEMP2, NEXN, NFATC2, NFKB2, NFKBIA, NFKBIE, NGFR, NHLRC1, NIF3L1, NINJ1, NIPAL3, NKAPL, NLE1, NLN, NLRP10, NLRP3, NME1-NME2, NMNAT2, NNMT, NOCT, NOD2, NOL4L, NOS1, NOTCH3, NOTCH4, NPEPPS, NPIPB6, NPM1, NPM2, NPM3, NPTX1, NPTXR, NPW, NQO1, NRG1, NRGN, NRP2, NSD2, NSF, NSG1, NSMCE1, NSMCE4A, NT5C, NTN1, NTN4, NTSR1, NUAK2, NUDCD2, NUDT1, NUDT11, NUDT12, NUDT15, NUDT7, NUF2, NUP37, NUP93, NUSAP1, NXPH3, NYNRIN, OCLN, ODAPH, ODC1, ODF2, OMA1, OPTN, ORC1, ORMDL3, OSBPL3, OSBPL5, OSGEPL1, OSGIN1, OSR2, OTUB2, OVOL1, OXCT1, OXNAD1, OXTR, P4HA2, P4HTM, PABPC1L, PACC1, PADI3, PAICS, PALS1, PAN2, PANK3, PANX2, PAOX, PAPPA, PAQR8, PARD6B, PARP1, PARP12, PARP14, PARP15, PARP9, PARPBP, PARVB, PASK, PAX8, PBK, PBXIP1, PCCB, PCDH1, PCDH20, PCDHAC2, PCED1B, PCK2, PCSK9, PCTP, PCYT1B, PCYT2, PDE1C, PDE7A, PDGFB, PDIA4, PDK1, PDK2, PDP2, PDRG1, PDZD7, PDZK1, PEA15, PEG10, PEMT, PEX5L, PFAS, PGBD5, PGCKA1, PGD, PGF, PGM2L1, PGPEP1, PHACTR2, PHGDH, PHLDA1, PHLDA2, PHLDA3, PHLDB3, PHLPP2, PHOSPHO2-KLHL23, PHYHIP, PHYHIPL, PIDD1, PIF1, PIK3C2B, PIK3R3, PIP4K2C, PIR, PITPNC1, PKD1L2, PLA2G15, PLA2G3, PLA2G4A, PLA2G4C, PLAAT3, PLAUR, PLCD1, PLCD4, PLCH2, PLCL2, PLCXD2, PLD1, PLEKHA4, PLEKHA7, PLEKHF1, PLEKHG1, PLGRKT, PLK1, PLK2, PLK4, PLP2, PLPP4, PLSCR4, PMAIP1, PMS1, PNLIPRP3, PNMA8B, PNPLA2, PNPLA7, POC1A, PODXL, POF1B, POLA1, POLD2, POLE2, POLR1E, POLR2A, POLR3G, PPIAL4A, PPIB, PPIH, PPM1D, PPM1H, PPP1R1B, PPP1R3B, PPP1R3C, PPP1R3G, PPP2R5B, PPP4R4, PPT2, PRAG1, PRB2, PRC1, PRCD, PRDM1, PRDM5, PRDM6, PRDM8, PRIMPOL, PRLR, PRMT1, PRMT2IP, PRMT3, PROC, PROCR, PROS1, PRPF40B, PRPH, PRPS2, PRR11, PRR15L, PRR19, PRSS22, PRSS27, PRSS3, PRSS36, PRSS8, PSAP, PSEN1, PSG4, PSIP1, PSRC1, PTCHD4, PTGR2, PTGR3, PTGS1, PTGS2, PTMA, PTP4A3, PTPN14, PTPRB, PTPRM, PTPRR, PTPRZ1, PTTG1, PTTG1IP, PXDN, PXK, PYCR1, PYCR2, PYGL, PYGO1, QPCT, QPCTL, QRICH2, QTGAL, R3HDM2, RAB11FIP1, RAB15, RAB17, RAB30, RAB42, RAB6B, RABGGTB, RAC3, RACGAP1, RAD54B, RAD54L, RAET1G, RAET1L, RAPGEF2, RAPGEF3, RAPGEFL1, RARRES1, RASD1, RASEF, RASGEF1B, RASGRP3, RASSF10, RASSF4, RBBP8NL, RBCK1, RBM24, RBMX, RC3H1, RECK, RENBP, RET, RETREG1, RFC4, RFC5, RFESD, RFLNA, RFT1, RGMB, RGPD4, RGPD5, RHOF, RHOV, RHPN2, RIC3, RIGI, RILP, RIMS2, RIN3, RIPK3, RMI1, RNASEH2A, RNASEL, RND1, RND3, RNF122, RNF222, RNF223, RNF225, RNF38, RNFT1, ROBO4, ROR1, RORA, RP2, RPA3, RPH3AL, RPL10A, RPL22L1, RPL3, RPL39L, RPL41, RPS27L, RPS3, RPS6KA2, RPSA2, RPTN, RRAD, RRAGC, RRAGD, RRM1, RRM2B, RSAD2, RSL24D1, RUBCNL, RUMY1, RUMY2, RUMY3, RUMY4, RUNDC3A, RUVBL1, S100A12, S100A14, S100A2, S100A4, S100A9, S100P, SAA1, SAA2, SACK1E, SAMD5, SAMD9, SAMD9L, SAPCD1, SASH1, SAXO2, SBSN, SCAMP5, SCARB1, SCD, SCD5, SCEL, SCLT1, SCMH1, SCN3B, SCNM1, SCNN1A, SCNN1B, SCNN1D, SCNN1G, SCX, SDHAF3, SDHAF4, SECISBP2L, SELENOI, SELPLG, SEMA3D, SEMA4A, SEMA6B, SEMA7A, SENP8, SERPINA1, SERPINA3, SERPINB10, SERPINB9, SERTAD1, SESN1, SESN2, SFTA2, SFXN2, SGO1, SGO2, SGPP2, SH2D4A, SH2D5, SH3BP5L, SH3RF3, SHC2, SHCBP1, SHISA4, SHISA9, SHROOM2, SHROOM4, SIK1, SIPA1L2, SIRT4, SIRT5, SKIDA1, SKIL, SLAMF7, SLC10A2, SLC12A6, SLC12A8, SLC15A1, SLC16A4, SLC16A5, SLC17A9, SLC22A4, SLC22A5, SLC25A13, SLC25A23, SLC25A27, SLC25A5, SLC26A11, SLC26A2, SLC27A4, SLC27A5, SLC28A3, SLC29A1, SLC29A3, SLC2A12, SLC2A3, SLC30A1, SLC35D2, SLC38A7, SLC38A9, SLC39A2, SLC40A1, SLC41A2, SLC43A1, SLC43A2, SLC44A2, SLC44A3, SLC44A4, SLC46A1, SLC46A3, SLC47A1, SLC48A1, SLC4A2, SLC4A7, SLC5A1, SLC67A2, SLC6A14, SLC6A2, SLC6A20, SLC6A6, SLC7A11, SLC7A4, SLC7A7, SLC7A8, SLC8A1, SLCO4C1, SMAD7, SMC4, SMCO4, SMCR8, SMIM11, SMIM5, SMPD1, SMPD3, SNCA, SNCG, SNRPA, SNRPF, SNX4, SOD3, SORBS2, SORD, SORL1, SORT1, SOWAHA, SOWAHB, SOX11, SOX4, SP110, SP140, SPAG1, SPAG5, SPARC, SPATA18, SPATA2L, SPC24, SPC25, SPDL1, SPDYA, SPIDR, SPINK5, SPINK6, SPINT1, SPNS1, SPNS2, SPOCK1, SPON2, SPPL2A, SPRR1A, SPRR2A, SPRR2B, SPRR2D, SPRR2E, SPRR2F, SPRR2G, SPRR3, SPRR4, SPTAN1, SPTBN5, SRGAP3, SRSF7, SRXN1, SSH2, ST3GAL3, ST6GALNAC4, ST8SIA1, STAC, STAMBPL1, STARD4, STEAP1B, STEAP4, STK40, STOML1, STS, STX11, STX12, STX3, STXBP6, SUCLG2, SUCO, SULT1A4, SULT2B1, SUPT5H, SUPT6H, SUSD1, SUSD6, SVIL, SYNC, SYNE3, SYNGR1, SYNJ1, SYNJ2, SYNJ2BP, SYNRG, SYT14, SYT16, SYT17, SYT7, SYTL2, TAB3, TACSTD2, TAF11, TAF1A, TAGAP, TAGLN, TAGLN3, TAPBP, TATDN1, TBC1D13, TBC1D31, TBC1D3F, TC2N, TCHH, TCHHL1, TCN2, TCOF1, TDG, TEC, TEK, TENT5A, TET3, TEX30, TFAP4, TFB1M, TFPI, TFPI2, TFPT, TG, TGFB2, TGFBI, TGFBR3, TGM1, THBD, THEMIS2, THG1L, THNSL1, THOC6, THRB, THSD4, TIA1, TIAM1, TICAM1, TIGAR, TIGD1, TIGD7, TIMELESS, TIMP2, TINCR, TIPE3, TJP2, TJP3, TKT, TLCD2, TLR1, TLR2, TMA16, TMC6, TMCC1, TMCC2, TMCO6, TMEM106A, TMEM127, TMEM132A, TMEM141, TMEM171, TMEM185A, TMEM217, TMEM231, TMEM253, TMEM255A, TMEM256, TMEM38A, TMEM45B, TMEM59L, TMEM79, TMEM86A, TMEM97, TMIE, TMPRSS11D, TMPRSS11E, TMPRSS11F, TMPRSS13, TMPRSS2, TMSB15B, TMT1A, TNFAIP3, TNFRSF10C, TNFRSF10D, TNFRSF14, TNFRSF6B, TNFSF12, TNFSF13, TNIP1, TNK1, TNNT2, TNRC6A, TNS3, TNXB, TOGARAM2, TOM1, TOP1MT, TOP2A, TP53I3, TP53INP1, TP53INP2, TPRG1L, TPX2, TRABD2B, TRAF1, TRAIP, TRAK2, TRAP1, TRAPPC14, TRAPPC9, TRIB3, TRIM2, TRIM21, TRIM22, TRIM38, TRIM59, TRIM6, TRIM65, TRIML2, TRIP13, TRMT11, TROAP, TRPM6, TRPV2, TSEN15, TSHZ1, TSPAN10, TSPAN18, TSPAN5, TSPAN6, TSPAN7, TSPYL5, TTC21B, TTC39B, TTC39C, TTC9, TTF2, TTK, TTLL11, TUBA1B, TUBB2A, TUBB2B, TUBE1, TUFT1, TUSC2, TWIST2, TXK, TXNDC5, TXNIP, TYMP, UBE2C, UBE2S, UBE2T, UBL3, UBXN7, UGDH, ULBP2, ULBP3, UPK1B, UPK2, UPP1, UQCC2, USP13, USP2, USP54, UST, VAV1, VEGFA, VEGFC, VGLL3, VIPR1, VNN1, VPS18, VPS9D1, VRK1, VRK3, VSIG10, VSIR, VSTM2L, VTCN1, VWCE, VWDE, WDFY2, WDHD1, WDR35, WDR45, WDR81, WFDC12, WFDC2, WFDC3, WFDC5, WNT5A, WNT9A, WWC1, XKR8, XKRX, XPOT, XRCC2, YJEFN3, YOD1, YPEL2, YPEL3, ZBTB34, ZBTB47, ZC2HC1C, ZC3HAV1, ZEB1, ZFAND2A, ZFHX2, ZFHX3, ZFHX4, ZFP37, ZFTA, ZFYVE1, ZFYVE26, ZMAT3, ZMYND15, ZMYND8, ZNF117, ZNF136, ZNF215, ZNF25, ZNF267, ZNF300, ZNF329, ZNF365, ZNF385B, ZNF385C, ZNF397, ZNF416, ZNF433, ZNF439, ZNF44, ZNF442, ZNF460, ZNF469, ZNF493, ZNF496, ZNF519, ZNF543, ZNF596, ZNF608, ZNF69, ZNF703, ZNF707, ZNF750, ZNF763, ZNF79, ZNF821, ZNF823, ZNF844, ZNF91, ZNFX1, ZPLD1, ZSCAN16, ZSWIM4, ZWILCH

Column: 42003_2023_5398_MOESM4_ESM.xlsx-overlapping_with_DF-List_of_overlapping_genes_with_differentiation
Caption: knockdown impairs progenitor maintenance, we performed transcriptome profiling using RNA-seq. In total, we identified 2**1**  Supplementary Data 1
Genes (1114): A2ML1, AASS, ABCA1, ABCA12, ABCA3, ABCC3, ABCG1, ABLIM2, ABTB2, ACER2, ACKR2, ACP2, ACP5, ACTRT3, ACVR1C, ACVR2B, ADAM19, ADAM8, ADAMTS14, ADAMTS15, ADAMTS4, ADAMTS6, ADAMTS9, ADAMTSL1, ADGRF1, ADGRF4, ADGRL2, ADISSP, ADM, ADM5, AFAP1L2, AIG1, AK7, AKAP7, AKR1B10, AKR1C1, AKR1C2, AKR1C3, ALDH4A1, ALDH5A1, ALDOC, ALOX12B, ALPK3, AMDHD1, AMZ1, ANGPTL4, ANKRD1, ANKRD22, ANKRD36B, ANKRD46, ANKRD52, ANLN, ANO1, ANTXR2, ANXA9, AOPEP, APBB1, APLN, APOBEC3B, APOE, ARFGEF3, ARHGAP11A, ARHGAP19, ARHGAP25, ARHGAP28, ARHGAP30, ARHGEF10L, ARHGEF37, ARHGEF39, ARHGEF40, ARMCX4, ARRB1, ARSJ, ARTN, ASGR1, ASPM, ASPRV1, ATAD5, ATF3, ATG9B, ATL1, ATOSA, ATP12A, ATP6AP1, ATP6V0A4, ATXN1, AURKA, AURKB, AVIL, AZGP1, B3GALT4, B3GNT8, BARD1, BARX2, BBC3, BCAM, BCAT1, BCL2, BCL6, BDH1, BDNF, BEAN1, BICDL1, BICDL2, BIRC5, BIVM, BLM, BMP6, BNIP3L, BNIPL, BOLA1, BORCS7, BPIFC, BRCA1, BSPRY, BST1, BTG2, BUB1, BUB1B, C11orf52, C15orf61, C15orf62, C18orf54, C1QTNF1, C3orf62, C4orf46, C5AR1, C5orf34, CA10, CACFD1, CALB1, CALCOCO1, CAMK1D, CAMKK1, CAPNS2, CASP7, CASTOR1, CASTOR2, CASZ1, CBR1, CBX2, CCDC152, CCDC3, CCDC74A, CCN1, CCNA2, CCNB1, CCNB2, CCND1, CCNJL, CD14, CD164L2, CD24, CD320, CD6, CDC20, CDC42BPG, CDC42EP2, CDC45, CDC7, CDCA7, CDCA7L, CDCA8, CDH2, CDH4, CDHR1, CDKN1A, CDKN1B, CDKN2B, CDSN, CEACAM1, CEACAM19, CEMIP2, CENPA, CENPF, CENPH, CENPI, CEP128, CEP152, CEP55, CERCAM, CES4A, CFAP58, CFLAR, CGN, CHEK1, CHEK2, CHP2, CHTF18, CIMAP3, CIP2A, CIT, CITED2, CKB, CLCF1, CLCN4, CLCN5, CLDN1, CLDN16, CLDN23, CLDN4, CLIC3, CLIP1, CLMN, CLMP, CLTB, CLTRN, CLYBL, CMKLR2, CMTM3, CMYA5, CNFN, CNGA1, CNN1, CNOT12, CNTRL, COBL, COL12A1, COL4A1, COL8A1, COX7A1, COXFA4L2, COXFA4L3, CPAP, CPE, CPEB2, CPEB3, CPNE4, CRB3, CRCT1, CREBRF, CRIP2, CRYAB, CRYBG2, CSF1, CSF2, CSGALNACT1, CSRNP1, CST6, CTNNAL1, CTSA, CTSD, CTSV, CUEDC1, CXADR, CXCL3, CXCR2, CXXC5, CYB5R1, CYGB, CYP24A1, CYP27B1, CYP4B1, CYSRT1, DAGLA, DAPK1, DAPP1, DARS2, DBF4, DBF4B, DBNDD1, DCUN1D3, DDAH1, DDAH2, DDIAS, DDIT4L, DDX11, DENND1B, DENND2C, DENND5B, DEPDC1, DERL3, DGCR6, DHRS3, DHTKD1, DISC1, DISP2, DLGAP5, DLL1, DLX5, DLX6, DNAJB2, DNAJB5, DNASE1L2, DOCK11, DOCK3, DPM3, DPP4, DPYD, DPYSL3, DSC2, DSCAM, DSCC1, DSG1, DSG3, DTX3L, DTYMK, DUSP1, DUSP10, DUSP9, DYNC2H1, DYSF, EDNRA, EEF1A2, EFNA1, EFS, ELF3, ELF5, ELFN2, ELMOD1, EME1, EMP3, ENC1, ENDOU, ENPP4, EOMES, EPB41L3, EPB41L4A, EPB41L4B, EPHA4, EPHB3, EPHB6, EPHX3, EPHX4, EPPK1, EPS8L1, EPS8L2, ERBB3, ERCC1, ERCC6L, EREG, ERP27, ESM1, ETV7, F8, F8A1, FABP3, FABP7, FADS1, FADS2, FAM161A, FAM181B, FAM20C, FAM241A, FAM43A, FANCA, FANCB, FANCD2, FANCI, FAR2, FARSB, FASN, FAT4, FAXDC2, FBL, FBN1, FBXO2, FBXO32, FBXW10B, FCHSD1, FEZ1, FGD2, FGD3, FGF1, FGF11, FGFR3, FHL1, FILIP1L, FIRRM, FLCN, FLG, FLG2, FLNC, FLVCR1, FLVCR2, FNDC3B, FNIP2, FOSL2, FOXA2, FOXD1, FOXL2, FOXM1, FOXO4, FPGS, FSTL1, FXYD5, GAB2, GABARAP, GABARAPL1, GAD1, GADD45B, GADD45G, GAN, GAREM1, GART, GAS7, GATA3, GBA1, GBP2, GBP3, GCHFR, GCLM, GCNT3, GCNT4, GDA, GDF15, GDNF, GDPD1, GDPD3, GDPD5, GEN1, GFAP, GGT6, GINS2, GIPC1, GK, GLDC, GM2A, GNG11, GNPTG, GPAT4, GPNMB, GPR63, GPRASP1, GPX2, GREB1L, GRHL1, GRHL3, GRK6, GSTA4, GUCY1A1, GUCY1B1, H1-2, H2AC6, H2AC8, H2AX, H2BC11, H2BC12, H2BC21, H2BC5, H3C4, H3C6, H4C8, HAGHL, HAP1, HAPLN3, HASPIN, HAUS7, HAUS8, HBP1, HCAR2, HEG1, HES2, HES4, HES5, HHIPL1, HID1, HJURP, HK2, HKDC1, HLA-DRB1, HLA-G, HMGA1, HMGCS1, HNRNPA1, HOXC4, HPDL, HPGD, HPRT1, HSD17B14, HSD3B7, HSP90B1, HSPA5, HSPA6, HSPB1, HSPB8, HYCC2, ICAM2, ID2, IDH2, IDUA, IFITM10, IGF2, IGFBP3, IGFBP4, IL12RB2, IL15RA, IL32, IL33, IL34, IL36RN, IL6R, ILDR1, IMPA2, INAVA, INCA1, INPPL1, INSYN2B, IQGAP3, IRAG1, IRF1, ITGA5, ITGB8, ITPK1, ITSN2, IVL, KALRN, KANK3, KANK4, KAT2B, KCNC3, KCNJ5, KDM3A, KDM4B, KIF11, KIF14, KIF15, KIF1C, KIF20A, KIF22, KIF23, KIF2C, KIFC1, KLF4, KLHDC8B, KLHL28, KLK10, KLK11, KLK12, KLK14, KLK5, KLK6, KLK7, KNL1, KNTC1, KRT13, KRT16, KRT17, KRT2, KRT23, KRT80, KRT81, KRT9, KRTAP2-3, KRTCAP3, KRTDAP, LARGE2, LAYN, LBH, LBHD1, LCE1A, LCE1B, LCE2A, LCE2B, LCE2C, LCE2D, LCE3D, LCE3E, LCE6A, LCN2, LEMD1, LEPROT, LGALS3, LIG1, LIG3, LIMK2, LIPE, LIPH, LLGL2, LMCD1, LMNB1, LMNB2, LMO7, LNX1, LPAR6, LPIN1, LRATD1, LRP8, LRRC24, LRRC34, LRRC8C, LSM6, LSMEM1, LTB4R, LURAP1L, LYAR, LYLDT1, LYNX1, LYPD3, LYPD5, LYPD6, LZTS3, MAB21L3, MAB21L4, MAF, MAFB, MAL2, MAML3, MANSC1, MAP1LC3A, MAP3K8, MAP7D2, MAPK8IP2, MARCKSL1, MARCO, MATN3, MBLAC2, MCM3, MCM5, MCM6, MCM8, MELK, METAP1D, METRNL, METTL27, MFAP3L, MFSD11, MGAT4A, MGAT5B, MICAL1, MINDY1, MINDY2, MIS18A, MKI67, MMP2, MPHOSPH9, MPP3, MPZL3, MSH5, MSX2, MTA1, MTBP, MTFR2, MTHFD1, MUC1, MUC15, MUC16, MUC20, MVB12B, MVP, MXD4, MYH14, MYL5, MYLIP, MYO3B, MYO5B, MYOM3, MYRFL, NAALADL2, NACAD, NAGK, NASP, NATD1, NAV3, NCALD, NCAPD2, NCAPD3, NCAPG2, NCAPH, NCCRP1, NCEH1, NCR3LG1, NDC1, NDC80, NDRG2, NDRG4, NEB, NEBL, NECTIN4, NEDD9, NEIL3, NEMP2, NEXN, NFATC2, NFKB2, NFKBIA, NKAPL, NLN, NLRP10, NOD2, NOS1, NOTCH3, NPEPPS, NPM3, NQO1, NRG1, NRGN, NRP2, NSD2, NSG1, NTN1, NTN4, NTSR1, NUDT1, NUDT12, NUP93, NUSAP1, OCLN, ODC1, ODF2, OPTN, ORC1, OTUB2, OVOL1, P4HTM, PABPC1L, PADI3, PANK3, PANX2, PAOX, PAQR8, PARD6B, PARP1, PARP12, PARP14, PARVB, PASK, PAX8, PBK, PBXIP1, PCDH1, PCDH20, PCDHAC2, PCED1B, PCK2, PCSK9, PCYT1B, PDE1C, PDGFB, PDIA4, PDK1, PDK2, PEA15, PEG10, PEMT, PEX5L, PFAS, PGBD5, PGCKA1, PGM2L1, PGPEP1, PHLDA3, PHLDB3, PHLPP2, PHYHIP, PHYHIPL, PIF1, PIK3C2B, PIR, PITPNC1, PKD1L2, PLA2G3, PLA2G4A, PLAUR, PLCD1, PLCL2, PLD1, PLEKHA7, PLEKHG1, PLK1, PLP2, PLSCR4, PMS1, PNLIPRP3, PNPLA2, POC1A, PODXL, POF1B, POLA1, POLD2, POLE2, POLR1E, PPIB, PPIH, PPM1H, PPP1R3B, PPP1R3C, PPP1R3G, PPT2, PRB2, PRC1, PRDM1, PRDM5, PRDM8, PRLR, PRMT1, PRMT2IP, PROS1, PRR11, PRR15L, PRSS22, PRSS27, PRSS3, PRSS36, PRSS8, PSIP1, PSRC1, PTCHD4, PTGS1, PTP4A3, PTPRB, PTPRZ1, PXDN, PYCR2, PYGO1, RAB11FIP1, RAB15, RAB17, RACGAP1, RAD54L, RAET1G, RAET1L, RAPGEF3, RAPGEFL1, RASEF, RASGEF1B, RBBP8NL, RBM24, RBMX, RENBP, RETREG1, RFC4, RFC5, RFLNA, RFT1, RGMB, RHOF, RHOV, RIN3, RMI1, RNASEH2A, RND1, RND3, RNF222, RNF223, RNF225, ROBO4, RORA, RPH3AL, RPS6KA2, RPTN, RRAD, RRAGD, RRM1, RSAD2, RSL24D1, RUBCNL, RUMY1, RUMY2, RUMY3, RUNDC3A, RUVBL1, S100A12, S100A4, S100A9, S100P, SAA2, SACK1E, SAMD5, SAMD9, SASH1, SBSN, SCAMP5, SCARB1, SCD5, SCEL, SCMH1, SCN3B, SCNN1A, SCNN1B, SCNN1D, SCNN1G, SDHAF4, SELPLG, SEMA3D, SEMA7A, SERPINA3, SERPINB10, SERPINB9, SERTAD1, SESN2, SFTA2, SFXN2, SGO1, SGPP2, SH2D5, SHC2, SHCBP1, SIK1, SIPA1L2, SIRT4, SKIL, SLAMF7, SLC10A2, SLC12A6, SLC12A8, SLC15A1, SLC16A4, SLC22A4, SLC25A13, SLC25A23, SLC26A2, SLC27A4, SLC28A3, SLC29A1, SLC2A12, SLC2A3, SLC30A1, SLC35D2, SLC39A2, SLC40A1, SLC41A2, SLC43A1, SLC43A2, SLC44A3, SLC46A1, SLC47A1, SLC5A1, SLC6A14, SLC6A2, SLC6A20, SLC7A11, SLC7A4, SLC7A7, SLC8A1, SLCO4C1, SMC4, SMIM5, SMPD1, SMPD3, SNCG, SNRPA, SNRPF, SOD3, SORL1, SORT1, SOWAHB, SOX11, SP140, SPAG5, SPARC, SPC24, SPC25, SPDL1, SPDYA, SPINK5, SPINK6, SPINT1, SPNS2, SPOCK1, SPON2, SPRR1A, SPRR2A, SPRR2B, SPRR2D, SPRR2E, SPRR2G, SPRR3, SPRR4, SRGAP3, ST3GAL3, ST8SIA1, STAMBPL1, STEAP4, STS, STX11, STX12, STX3, STXBP6, SUCO, SULT2B1, SYNC, SYNE3, SYNGR1, SYNJ2, SYT7, SYTL2, TACSTD2, TAGLN3, TAPBP, TBC1D31, TBC1D3F, TCHH, TCN2, TCOF1, TEC, TENT5A, TET3, TFAP4, TFB1M, TFPI2, TG, TGFB2, TGFBR3, TGM1, THBD, THRB, THSD4, TIAM1, TIGD7, TIMELESS, TIMP2, TINCR, TIPE3, TJP3, TLCD2, TLR2, TMC6, TMEM106A, TMEM132A, TMEM141, TMEM171, TMEM185A, TMEM217, TMEM255A, TMEM256, TMEM38A, TMEM45B, TMEM79, TMEM86A, TMEM97, TMIE, TMPRSS11D, TMPRSS11E, TMPRSS11F, TMPRSS13, TMT1A, TNF, TNFAIP3, TNFRSF6B, TNNT2, TNRC6A, TNS3, TNXB, TOM1, TOP1MT, TOP2A, TP53I3, TP53INP1, TP53INP2, TPRG1L, TPX2, TRABD2B, TRAIP, TRAP1, TRIM2, TRIP13, TROAP, TSHZ1, TSPAN10, TSPAN18, TTC39B, TTC9, TTF2, TUBA1B, TUBB2A, TUBB2B, TUFT1, TWIST2, TXK, TXNDC5, TXNIP, TYMP, UBE2C, UBE2S, UBE2T, UBL3, UPK1B, UPK2, USP13, USP2, USP54, VAV1, VEGFA, VEGFC, VGLL3, VIPR1, VNN1, VPS9D1, VRK1, WDHD1, WDR35, WFDC12, WFDC5, WNT9A, WWC1, XKRX, XRCC2, YOD1, YPEL2, YPEL3, ZC3HAV1, ZFHX3, ZFHX4, ZFTA, ZFYVE1, ZNF117, ZNF385B, ZNF385C, ZNF416, ZNF433, ZNF439, ZNF44, ZNF460, ZNF493, ZNF496, ZNF596, ZNF750, ZNF821, ZNF844, ZNF91, ZSCAN16, ZSWIM4, ZWILCH
